Paper: PMC3220874
Gene lists read by software from the paper's tables and supplementary files (Rummagene). Names were converted to human gene symbols, whatever the organism studied; row order is not kept.

Column: bbr055.nxml--Gene_Symbol
Caption: Wiki site as the biggest by size of the description or by recent growth (**Table 1**)  Results of on-line searches of gene symbols referring to ‘Top Gene Wiki articles’, as shown in the Gene Wiki portal page (http://en.wikipedia.org/wiki/Portal:Gene_Wiki) by using Google and BingRELNHSPG2BIRC5SULF1INSSFRP1HTR2ACST3H19GCKKCNA3ADORA2AHTR1AKITLGTYK2MAOA
Genes (15): BIRC5, INS, HSPG2, RELN, SULF1, MAOA, KITLG, KCNA3, SFRP1, CST3, HTR2A, GCK, TYK2, HTR1A, ADORA2A
